Paper: PMC12635163
Source: Rummagene, which extracts columns of genes from supplementary tables. Genes are given as human symbols even where the study used another organism, and not in the table's order.

Column: 41525_2025_529_MOESM1_ESM.pdf-3-Unnamed_5
Genes (18): ACOXL PRC1 HNF1B MLLT10 ABO BNC2 INCENP TERT RSPO1 SMC2 BABAM1 SAXO1 TIPARP BCL2L11 WNT4 PAX8 TTC28 SKAP1
